Paper: PMC8754502
Source: Rummagene, which extracts columns of genes from supplementary tables. Genes are given as human symbols even where the study used another organism, and not in the table's order.

Column: v1.xml-Table_3-Gene
Genes (5): ARHGEF3 PIGN PLCG2 RGMB SHISA9
